Paper: PMC9008052
Gene lists read by software from the paper's tables and supplementary files (Rummagene). Names were converted to human gene symbols, whatever the organism studied; row order is not kept.

Column: 41598_2022_10221_MOESM6_ESM.xlsx-gsea_report_for_na_pos_15803406-NAME
Caption: target gene sets revealed the up-regulation of multiple kidney associated transcription factors (Supplementary Table **S10**)  Supplementary Table S10
Genes (1584): SP100, ZNF175, CEBPB, PAX8, NACC2, STAT2, DMRT3, ZHX3, SNAPC5, NFE2L2, ZFP64, GATAD2A, FLI1, ZNF433, ZNF526, NHLH1, ZNF784, NR2C2, ZNF503, TIGD6, ZNF793, ZNF679, ZNF775, ZNF653, HMGA1, SOX7, GATA1, ZNF835, CEBPE, ZNF462, MBD1, ZNF616, EOMES, ZBTB35, HES5, ATF3, ZNF286A, PAX9, ZNF683, OTX2, KLF9, ZNF444, ZNF449, ZNF213, DLX4, ZNF14, ZNF507, ZNF264, ZKSCAN1, ELF4, ZNF23, ZNF699, FERD3L, HSF2, MXD3, NCOA3, ZBTB4, SPIB, TCF15, PTF1A, ZNF705G, IRX1, ZNF487, ZNF426, PLAGL2, ZNF772, ZNF672, ZNF219, TFAP2B, PEG3, PHF21A, ZNF680, TGIF1, ZNF441, DMRTA2, ZNF800, TBX3, ZNF763, SNAI1, LHX5, CSRNP3, GRHL1, ZNF138, SMAD1, STAT1, ATF7, ZNF823, ZBTB43, ZNF841, POU3F1, THAP4, FOXD4L5, TBX1, HEY1, ZSCAN21, ZNF607, ZNF749, DMRTA1, ZNF184, ZNF112, HHEX, SREBF2, ATF6B, MESP2, E2F7, GATA3, ZNF211, ZNF853, ZNF143, RAG1, MYPOP, CARF, NFX1, ZNF883, PRDM1, ZNF821, FOXI2, ZNF518A, PROX1, LBX1, HOXB2, BHLHE40, RHOXF1, PKNOX2, TFAP2A, PGR, ZSCAN26, ZNF300, BACH2, ZNF668, SPZ1, ZNF419, SP4, HOXA7, TFAP2D, MYCL, ZNF317, ZNF579, ANHX, CAMTA1, TCF7L1, ERG, ZKSCAN5, NFATC2, ALX4, ZNF540, KLF16, MYF6, HMG20B, TET1, PHF20, ZNF483, TBX6, ELF3, SOX10, TMF1, TBPL1, FOXP2, SP140, LHX3, IRF2, ZNF586, ZNF140, MAFG, FOXB1, DDIT3, ZNF385D, GABPA, FOXM1, ZNF716, HOXD9, ZNF555, LCOR, ZNF558, NRL, TFDP1, DPF3, ZNF830, ZNF486, TSHZ3, ZNF674, THAP9, TBX20, ZNF227, SREBF1, HMX3, ZXDA, ZNF141, SAFB, TBX18, SKOR1, REST, GATA6, KLF7, HOXA2, EBF1, ELF5, TET3, TIGD4, ZNF366, AIRE, ZNF416, PURA, ZNF550, ZNF805, ZNF880, ZNF304, SCMH1, FOXD3, BCL6B, RARG, SAFB2, ZNF107, MSANTD3, ZNF521, ZNF319, TSHZ2, ZNF574, ASCL5, PRDM8, IRX2, E2F3, ZBTB49, MEF2C, FOXJ2, POU5F2, TP63, JUN, ZBTB2, MKX, RXRB, GLMP, SP5, ZNF114, ZNF625, NPAS4, ZNF32, FOXC2, ZBTB1, NFE2L3, ZNF91, ZFX, ZNF646, ZGPAT, FOSL1, HOXA5, GBX2, AHRR, MAFK, GLIS1, ZNF19, ZNF232, E4F1, ZNF878, LBX2, BRF2, ZNF544, HIF3A, FOXL2, ZNF571, SOHLH1, ZNF146, HOXD13, ZNF778, NFYA, ZNF182, ZNF7, ZNF500, ZIC3, ZNF512, ZNF281, ZNF354A, ZNF347, HOXB1, GSC2, ZNF443, POGK, PAX3, KAT7, ZNF621, ZBTB32, SOX21, HAND2, ZNF652, ZNF610, ZFP69B, STAT5B, ARID2, ZNF608, ZNF592, ZIK1, BNC1, DUXA, TBR1, NFIB, MSC, ZNF496, ZNF70, ZNF225, ZNF445, ZBTB11, FOXC1, THAP7, TFAP4, MZF1, SP8, ZNF45, VENTX, ZNF395, TIGD5, ZFP2, ZNF382, THAP10, RFX3, SATB2, ZNF431, MIXL1, ELF1, EN2, ZNF707, ZBTB44, THAP5, ZBTB46, CEBPZ, ZNF318, ELK3, PREB, ARNT, YY1, ZNF773, SOX11, RAX2, RXRG, DR1, ZIM2, FOXP3, ZIC5, POU2F1, ZBED2, NEUROD2, ZNF682, ZNF669, ARGFX, SOX6, MLXIP, CENPB, OLIG3, VAX1, IKZF4, ZNF155, PRDM12, LMX1A, ZNF99, ZBTB7C, MBD2, ZNF324B, ATF4, ZNF85, HOXD1, HMX1, BATF, ZNF417, MXD1, ZBTB47, SOX5, ASCL2, ZNF562, TCF7L2, ZNF614, SALL3, NR4A3, ZNF254, FIGLA, SETBP1, MBD4, ZNF34, SLC2A4RG, GSX1, ZNF484, JUNB, PRDM14, ZSCAN5B, TFAP2E, ZNF20, MLXIPL, CAMTA2, RORC, IRF6, ZNF250, GTF2IRD2B, ZKSCAN8, KDM2A, TBX15, PRDM2, ZNF134, ATF2, ZNF710, TBX4, HNF4G, ZBED11, BPTF, ZNF717, TWIST1, HEY2, ZNF688, GCM2, FOXA3, ZNF468, MEF2A, OTP, SPIC, HOXA9, ZNF322, ZFP62, POU6F1, MSX2, GCM1, DMTF1, ZNF765, ZNF774, ZBTB21, MYB, NOTO, ETV5, BARX1, SHOX2, STAT5A, POU3F4, EGR3, CPXCR1, THYN1, ZNF470, AHDC1, ZNF154, HOXB6, ZBTB16, MITF, EBF3, TBX2, MXD4, SNAPC4, SOX30, AEBP2, CXXC4, IKZF1, ZNF343, TPRX1, ZNF277, MEF2B, ZNF676, FOXK2, ZNF121, NR3C2, NR0B1, ZNF311, ZNF584, MTERF3, TERB1, RHOXF2, BARHL1, ZNF251, PITX1, SIX5, ZNF57, TFCP2L1, HSF5, ZNF283, TCF24, ELK1, SKOR2, MYOD1, CDX1, OTX1, SIX2, ZNF516, ZBTB26, RBAK, E2F4, ZNF324, ZNF816, FOXD1, ZNF609, HES2, ESR1, ZNF501, NFE2, ZFPM1, STAT4, MEIS2, ZNF276, ZNF367, ZFP92, INSM1, TAL2, HOXC6, PBX3, ZNF605, ZNF446, TCF21, ZNF615, FEZF2, MEF2D, ZNF345, RBPJ, PROP1, ZNF764, ATOH8, ZNF384, ZNF346, ZNF552, CEBPA, VDR, GLI1, HINFP, L3MBTL4, BSX, FOXB2, HOXC5, NFATC1, REXO4, TLX1, USF2, ZNF718, ZNF337, GLI3, ZNF845, ZSCAN29, ZNF546, WIZ, ZNF700, HOXB9, ZC3H8, PRR12, CRX, TCF20, CSRNP2, ZNF93, ZFY, ATOH7, TERF2, ZNF599, FOXO3, FAM170A, TIGD3, ESR2, NAIF1, ZNF383, E2F1, ZIC4, CUX2, KLF8, FOXD4L1, GLYR1, ZNF600, CREBZF, LEF1, KLF11, CLOCK, DRAP1, HOXB5, SPDEF, ZNF626, ZNF543, ZNF808, HOXC11, GTF2IRD1, ZNF226, HIVEP2, LEUTX, ZNF451, ZNF181, ZNF135, OLIG2, ZNF189, PATZ1, ZNF396, ZNF648, ZBTB22, ARNT2, ISL2, PAX6, ZNF77, HSF4, TP53, ZNF280D, ZNF554, ZNF594, ZNF148, ZNF331, ZFP14, ZNF268, ZNF837, CREM, ZNF662, DBX1, KLF3, ADNP2, FOXN1, ZNF71, CREB3L1, MAF, MSX1, GLIS3, ZNF770, WT1, ZNF875, ZBTB20, ZNF829, ZNF429, ZNF430, ZNF827, PIN1, ZNF708, ZBTB7A, ZNF581, ZNF43, BATF2, TBX22, NME2, ZNF782, LHX9, ZNF598, DRGX, FEV, DPF1, HMGN3, RAX, PDX1, ZNF548, ONECUT1, ZNF814, DBX2, ZNF541, ZNF713, IRX4, NR2F6, ZNF565, ZFP69, ZSCAN20, ZNF282, ZFHX4, ZNF469, UBP1, ZNF74, DLX6, ZNF35, ZNF280C, RBPJL, CDC5L, MYCN, ZFP90, ZNF705A, BHLHA9, LIN28A, PRDM5, SGSM2, NPAS1, ZNF777, HES7, DOT1L, ZBTB3, ZNF573, ZNF675, PCGF6, HOXD3, PURB, GMEB1, SNAI2, ZNF273, ASCL1, LCORL, ZNF101, UNCX, SPEN, FOXD2, ZNF534, SALL4, FOXQ1, ZNF587, ETS1, ZNF493, SOHLH2, SIX4, ZNF12, HOXC8, RREB1, ZNF587B, CENPT, ZNF157, ZNF511, ELF2, ZNF436, PROX2, ZNF256, ESRRB, ZNF735, TCF7, ZFP28, NFYB, PRDM6, NFXL1, ZNF33B, ZBTB42, ZNF577, PBX1, ZNF551, ZNF362, ZNF92, FOXA2, SRF, PAX5, TTF1, MTERF1, ZNF556, ETV3, ZNF479, CCDC17, BAZ2A, ZNF208, CXXC1, ZNF804B, ZNF33A, NANOG, ZNF850, NR1H3, ZNF408, ZNF75A, ZBED4, ZNF341, RELB, ZNF678, ZNF644, ZNF205, HIF1A, ZNF274, HOXA1, FOXE3, PBX2, ZNF628, ZZZ3, ZNF17, NRF1, HOXA6, PLAG1, HSFX1, ZNF576, FOS, FBXL19, HLF, ALX3, ZNF714, ZNF530, MAZ, KLF5, EMX1, EVX2, ZNF787, MAFF, ONECUT2, MTERF2, LIN28B, ZNF326, ZNF76, ZFAT, VSX2, GATA5, ZNF527, ZNF611, ZNF649, RFX2, HOXA4, ISX, MBD6, CIC, EHF, HNF4A, ZNF791, ZXDC, ETS2, SMYD3, GSC, IKZF2, NEUROG2, ZNF512B, TP73, RLF, NR1I3, SON, RORB, HOXB8, MECOM, SPI1, ZNF180, ZNF385B, ZNF454, ZBED5, ZSCAN5C, CGGBP1, IRX6, ZFP41, ZNF776, IRF7, ZNF513, LIN54, ZNF846, POU2F3, ZNF570, ZHX1, ZNF248, GBX1, ZNF44, ZNF692, THAP2, ZEB2, SATB1, SRY, AR, NR4A2, ZNF207, ZNF280A, ZNF160, ZNF567, EEA1, ZNF10, HIC1, ZNF480, ZNF81, ZNF285, ESX1, CEBPD, NEUROD6, OVOL2, ZNF354B, ZNF398, ZNF235, ZNF589, ZNF474, ZBTB24, HOXB7, ZNF333, THAP8, RBCK1, ZNF275, ZNF684, ZNF790, ZBTB8A, BARX2, ZNF16, CBX2, MNX1, MSANTD4, OSR1, ZHX2, ZNF701, CENPX, NANOGP8, HOXB13, ZNF619, SNAI3, CC2D1A, ZNF580, ZNF677, JDP2, ZBTB17, ZNF100, ZSCAN16, FOXO4, PKNOX1, CREB3, DPRX, ZNF224, CASZ1, HOXA10, NANOGNB, MBD3, CPEB1, TFAP2C, PPARA, ZNF721, ZBTB14, ZNF414, ZNF726, MTF2, NCOA1, ZNF215, ZNF804A, TFCP2, TSC22D1, ZNF695, ZBTB7B, ZNF25, SKI, ZNF236, ZNF891, ONECUT3, ZNF689, RARB, EMX2, ETV2, ZBTB40, ZSCAN23, CTCF, ZNF320, ZNF517, ZNF177, ZSCAN4, TIGD1, PRDM10, EGR4, TRERF1, TEAD3, NR4A1, HIVEP1, ZBTB9, CDX4, ZNF568, ZIM3, NR2F2, ZNF613, SOX17, TEF, NR5A2, ZNF350, JRK, FOXJ1, GFI1B, TWIST2, ISL1, ZEB1, THAP3, ZNF394, ZNF253, ZNF664, CHAMP1, ARID3A, NPAS3, KLF4, HOXA11, IRX3, FOXP1, REPIN1, BARHL2, SALL1, STAT3, HOXC9, PHOX2A, NFKB2, MEIS1, SIX1, DMRTC2, TFEC, GPBP1L1, ZNF214, ZNF641, BHLHE22, ZNF407, ZNF559, DMRT1, ZNF266, SP3, ZNF202, ZNF746, NEUROG1, MYSM1, ZBTB37, TSHZ1, KLF2, ZSCAN12, ZNF425, ASH1L, PURG, ZNF26, MYBL2, HES1, HOXD12, VSX1, SNAPC2, ZNF727, HES4, ETV6, ZNF563, TCFL5, ZNF536, ZFHX2, LHX8, FOXR2, IKZF3, ZNF506, LHX4, PRDM13, GFI1, ZKSCAN7, ZNF654, FOXO6, ATOH1, ZNF287, KCNIP3, SP9, ZNF212, SP7, MESP1, ZNF24, PAX7, AHCTF1, LTF, NFYC, SIM1, ZNF197, NFE2L1, NFATC3, FOXF2, OSR2, ZNF48, DZIP1, RFX4, GLI4, NR2C1, SOX15, TRAFD1, POU5F1B, POU4F2, PITX2, ZSCAN30, RORA, NR2E1, ZNF473, TFEB, OVOL3, ZNF418, TRPS1, KIN, ZNF582, RFX8, NR1H2, HOXD8, TIGD2, GATA4, TERF1, THAP6, MBNL2, PLAGL1, ZNF766, MYC, ZNF865, ZNF575, ZNF780A, ALX1, PHF1, GLIS2, ZNF316, ZNF37A, ERF, SP1, RFX6, MYRF, GATA2, ZNF80, ZNF549, FOXR1, ZFP57, MYBL1, HOXD4, ZNF728, ZMAT4, ELK4, SIX6, LHX2, MTERF4, MYT1, NR5A1, FOXP4, FOXS1, SCAND3, ZBTB18, ZNF18, ZGLP1, ZSCAN25, NFIL3, ASCL3, EBF4, ZNF98, ZNF223, ZFP1, FOXJ3, ZSCAN1, KLF1, TBX5, ZNF724, NR6A1, ZNF671, CENPS, HMG20A, GTF3A, KLF15, ANKZF1, ZBTB48, MXI1, DMRT2, HELT, ZNF667, ZNF785, FOXN4, TCF3, OVOL1, ZNF888, PBX4, ZNF768, DLX5, TGIF2LY, ZNF230, NPAS2, SOX2, HEYL, ZBTB5, ZNF620, USF3, SP6, ZNF729, HIVEP3, ZSCAN10, ZBTB10, ZNF789, SP140L, MECP2, FEZF1, ZNF704, TCF4, ATF6, ZFPM2, PRRX1, ZNF165, HSF1, MYF5, ZNF502, YY2, KDM2B, MAFA, ZBTB39, TGIF2, FOXD4L4, HMBOX1, ZNF492, THRB, RFX7, ZNF529, MSGN1, ESRRA, FOXD4, ZNF239, PHOX2B, FOXI3, IRF4, L3MBTL3, ZNF284, ZNF267, DNMT1, ZNF420, ASCL4, HMX2, MYT1L, HSFY1, CEBPG, PRRX2, ZFP82, SMAD3, ZNF705B, HSFY2, ZNF385C, FLYWCH1, ZNF3, ZNF681, ZXDB, TGIF2LX, HOMEZ, ZNF836, ZNF41, KLF10, TCF23, CENPA, CHCHD3, USF1, NFIA, BCL11B, KLF12, ZNF732, XBP1, ZNF84, ETV4, ZNF709, HBP1, ZNF66, CREB1, FOSB, EBF2, POU1F1, RELA, SOX4, FOXO1, STAT6, ZNF491, ZFP30, POU4F1, EGR2, POU5F1, ZNF547, E2F2, INSM2, FOXI1, SP110, ZNF606, ZNF132, ZNF623, LHX6, TOPORS, TBPL2, ZNF879, ZNF124, ZNF524, DEAF1, THRA, TBX19, SETDB1, BCL11A, NFAT5, PA2G4, FOXL1, CUX1, PRDM16, FOXA1, ZNF860, SALL2, SRCAP, ZNF257, MEIS3, HOXB3, SOX3, ZIC2, OLIG1, ZNF813, ARID3B, EVX1, SOX1, MGA, TBXT, ZNF703, ZNF440, GZF1, ZNF75D, ZNF711, SIM2, SMAD5, FOXF1, NR1D1, TAL1, ZNF490, NR3C1, ZFP3, MSANTD1, FIZ1, SIX3, ZNF439, BHLHE23, MYOG, ZIC1, MAX, BBX, BMAL2, PPARD, DMRTB1, MYNN, LYL1, MYRFL, CREB3L2, POU2F2, SHOX, ETV3L, TEAD1, ATMIN, VEZF1, ZNF221, ZNF696, KLF13, ZNF518B, E2F8, ZNF655, XPA, BHLHE41, ZNF687, ZNF292, TBX21, JAZF1, E2F6, TET2, ZNF442, ZNF566, TBX10, ZNF233, ZNF706, ARX, SP2, POU3F2, KLF6, ZFHX3, ZNF514, ZBED3, ZBTB12, SOX9, ZSCAN18, ZNF217, HAND1, BCL6, ZMAT1, PRDM15, POU3F3, ZNF630, ZBTB6, ZNF786, ZNF260, ZNF30, NFKB1, NR1H4, HIC2, HOXC13, ADNP, ZNF799, ZNF624, ZNF263, ZNF365, ZNF737, ESRRG, SOX13, ZFP91, AKAP8, ZNF358, BHLHA15, MEOX2, THAP12, ZBTB33, ZNF497, POU2AF1, SETDB2, ZNF302, FOXE1, ZNF585A, RARA, HOXA13, FOSL2, ZNF783, CREB3L4, RUNX2, GRHL2, ZKSCAN3, PAX1, ZNF843, BNC2, ZNF404, SCRT2, GMEB2, ZNF195, ZNF90, NEUROD4, ZNF569, AHR, ZNF391, ZFP37, ZSCAN32, RXRA, SCML4, TEAD2, ZNF585B, TFE3, ST18, ZNF329, TLX3, POU4F3, SOX8, GSX2, GTF2B, LMX1B, BATF3, GATAD2B, ZNF532, RUNX1, ZKSCAN4, ZNF410, KMT2A, CREB3L3, HMGA2, ARHGAP35, MTF1, ZNF438, ZNF578, PAX2, NEUROD1, HOXC4, MAFB, ARID5A, ZNF583, ZBTB41, HOXD10, ZNF627, ZNF79, FOXK1, ZNF334, TFDP2, DBP, ZNF169, ZNF560, IKZF5, HES6, CDX2, ZBTB8B, ZNF557, ZNF142, YBX1, TFDP3, AKNA, ZNF618, ZNF28, E2F5, GRHL3, TCF12, FOXD4L3, HOXB4, CBLL2, BMAL1, ZNF697, ZNF354C, PRDM9, ATF1, THAP1, IRX5, ZNF510, ZBTB34, KCMF1, ZNF467, ZNF736, ZNF117, HDX, ZNF665, HES3, ZSCAN5A, NFATC4, ZNF747, NCOA2, ZNF136, EN1, ZBTB45, JUND, ZNF792, NFIC, PAX4, ZNF597, SMAD4, ZNF596, ZBTB25, IRF8, ARID3C, ZNF730, ZNF461, NOBOX, ZNF22, ZNF771, ZNF397, ZNF385A, ZNF761, ZNF740, ZNF844, ZNF852, NR1I2, YBX3, ZNF660, EGR1, PLSCR1, ZNF432, KLF17, BACH1, PRMT3, DNTTIP1, HOXA3, SOX12, RFX5, GTF2IRD2, ZNF519, ZNF415, CREBL2, FOXG1, ZNF423, IRF3, HOXD11, ZSCAN31, ZNF572, MLX, ZNF564, NKRF, ZNF485, SKIL, ETV1, FOXN3, VAX2, ZNF428, ZNF296, NR1D2, ZNF460, NR2F1, POU6F2, IRF1, TEAD4, HOXC12, L3MBTL1, ZNF234, PRDM4, ZNF750, ZNF780B, CXXC5, THAP11, MNT, ZNF222, RUNX3, DACH2, IRF9, JRKL, CREB5, NHLH2, TBP, ZNF561, ZNF69, MEOX1, ZNF831, PITX3, HOXC10, HESX1, IRF5, BAZ2B, DLX1, AKAP8L, ZNF629, AEBP1, CTCFL, DLX3, SOX14, SOX18, YBX2, RHOXF2B, FOXN2, EPAS1, RFX1, NFIX, NEUROG3, ZNF335, CSRNP1, REL, ZNF639, KDM5B, ATF5, ZNF133, ZBTB38, PPARG, ZSCAN9, ZNF174, HLX, ZSCAN22, ZNF528, ZNF83, ZNF200, FOXH1, RBSN, ZNF691, ZSCAN2, GLI2, ETV7, ZBED1, DLX2, HNF1A, TLX2, ARID5B, GPBP1, SMAD9, ZNF471, ZUP1, ZNF525, DMBX1, TIGD7, ZKSCAN2
